Paper: PMC2362016
Gene lists read by software from the paper's tables and supplementary files (Rummagene). Names were converted to human gene symbols, whatever the organism studied; row order is not kept.

Column: 92-6602480a.nxml--Unnamed_1
Caption: represented by 390 genes that were highly expressed in NEC and underexpressed in USPC. **Table 3**  Upregulated genes expressed at least 10-fold higher in NEC compared with USPCMYH11APODIGF1EBAF—MEOX2DESACTG2SPARCL1ECM2PEG3MFAP4ADH1BENPP2CPA3PTGER3TCF8CXCL12PLNCNN1PCP4MOXD1TCF21RGS2COL4A6C7PTGISTPSB2SEMACAP3FGF7ALPCOL15A1NRLN1ABCA8MAPK10DPP6EMILIN1ITPR1MYLKCACNA1CGEMPPP1R12BSFRP4ITM2ADPTMAFTEKERGCOL14A1SOCS2LDB2FRZBCCL15RGS5MAGP2JAM3CBFA2T1ADH1ASBLFPLCL1ZNF145LMOD1IGFBP5TENC1KIAA0367PDE8BSLIT3ALDH1A1GPR105COL3A1CDH13FBLN1BCL2HTR2BLRRC17DMNC6orf32FLJ32389DDR2GLI3HLFPDGFRADOC1CSPG4FXYD1FLRT2KCNMB1GDF10GAGEC1EDNRBCDH11ABCB1KCNMA1TNATGFBR3PTNNAP1L3EDNRACLDN5KDRGZMAnaHBBGASPLUMRPIB9RECKGAS1LPPRNASE4FBLN5KCNB1F13A1ENPEPRODHTHBS4AQP1FGL2HOXA11HEPHCACNB2DVS27FLJ90798AOC3MEF2CSMTNGPM6APLP1TACR2WNT2MS4A2GZMKRAMP1SFRP1LAMA4CLIC2BPAG1GUCY1A3MATN2CCL21TNXBTGFB1I1PMP22ENPP1ENTPD1DNCI1
Genes (139): ECM2, MEF2C, GZMK, STON1, MEOX2, FLRT2, TGFB1I1, PEG3, MAPK10, TCF21, KDR, COL3A1, TPSB2, ITPR1, MYH11, DYNC1I1, ACTG2, ZEB1, RECK, CLIC2, SFRP4, TNXB, PDE8B, IGF1, RAMP1, RNASE4, FXYD1, PAGE4, NAP1L3, BCL2, DPT, GLI3, FBLN1, PDGFRA, MYLK, CDH11, PTGIS, PDZRN3, RGS2, CSPG4, KCNMA1, CHRDL1, PTGER3, RGS5, F13A1, ITM2A, TACR2, LRRC17, GPM6A, HSD17B6, GDF10, HLF, IGFBP5, RIPOR2, FGF7, CXCL12, SOCS2, ENPP2, PLN, MFAP4, MOXD1, FRZB, HEPH, SFRP1, ZBTB16, DES, KCNB1, RUNDC3B, ADH1B, FGL2, HOXA11, MFAP5, MAF, SYNM, SLIT3, DDR2, SPARCL1, TGFBR3, TEK, GZMA, LPP, PPP1R12B, ABCB1, FBLN5, CCL21, GEM, CCL15, THBS4, EDNRB, MS4A2, CACNA1C, GAS1, ENTPD1, PMP22, CACNB2, APOD, DPP6, AOC3, CLEC3B, ADH1A, COL15A1, COL4A6, PRUNE2, TNS2, PLP1, AQP1, RUNX1T1, EMILIN1, ENPP1, LUM, LAMA4, PCP4, DST, CDH13, ABCA8, PLCL1, CPA3, CNN1, WNT2, COL14A1, MATN2, ERG, HBB, KCNMB1, P2RY14, ALDH1A1, IL33, SMTN, HTR2B, LEFTY2, CLDN5, LDB2, JAM3, C7, GUCY1A1, PTN, EDNRA, ENPEP, LMOD1
